Paper: PMC4343012
Source: Rummagene, which extracts columns of genes from supplementary tables. Genes are given as human symbols even where the study used another organism, and not in the table's order.

Column: fonc-04-00372.nxml--Unnamed_0
Caption: Some reports have implied that because BRG**1**  Weighted averaged mutations of SWI/SNF subunitsSMARCD1SMARCE1SMARCD2SMARCB1SMARCD3SMARCC1SMARCC2PBRM1SMARCA2SMARCA4ARID1BARID2ARID1ATotalAdjusted total
Genes (13): ARID1B, SMARCD1, ARID1A, SMARCD2, PBRM1, SMARCA4, ARID2, SMARCC2, SMARCC1, SMARCD3, SMARCB1, SMARCA2, SMARCE1
